Paper: PMC9195301
Gene lists read by software from the paper's tables and supplementary files (Rummagene). Names were converted to human gene symbols, whatever the organism studied; row order is not kept.

Column: Table_1.xlsx-S2-Differential_Ferroptosis_related_genes
Caption: data in a standardized fragment format per kilobase exon model per million mapped reads. **Supplementary Table S1**  Click here for additional data file
Genes (48): ACSF2, ACSL4, ACSL6, AKR1C1, AKR1C2, AKR1C3, ATG5, ATG7, AURKA, CD44, CDKN1A, CDKN2A, CHAC1, CISD1, CP, CRYAB, EGLN1, EPAS1, FANCD2, FTH1, GLS2, GOT1, HELLS, HILPDA, HMOX1, HSPB1, LOX, LPCAT3, MAP1LC3A, MIF, MT1G, MYC, NCOA4, NQO1, PCBP1, PEBP1, PRKAA2, PRNP, PTGS2, RPL8, SLC11A2, SLC1A5, SLC39A8, SLC3A2, SLC7A11, SQLE, STEAP3, ZEB1

Column: Table_1.xlsx-S2-Differential_apoptosis_related_genes
Caption: data in a standardized fragment format per kilobase exon model per million mapped reads. **Supplementary Table S1**  Click here for additional data file
Genes (22): BAD, BAK1, BCL2, BCL2A1, BCL2L1, BCL2L10, BCL2L11, BCL2L12, BCL2L2, BID, BMF, CASP10, CASP7, CRADD, CSE1L, FAS, RIPK1, TNFRSF10A, TNFRSF10B, TNFRSF10C, TNFRSF1A, TNFSF10

Column: Table_1.xlsx-S2-Differential_pyroptosis_related_genes
Caption: data in a standardized fragment format per kilobase exon model per million mapped reads. **Supplementary Table S1**  Click here for additional data file
Genes (14): CASP1, CASP5, CASP6, CRYAB, GSDMA, GSDMD, IL18, IL1B, NLRP6, NOD2, PLCG1, PYCARD, SCAF11, TNF

Column: Table_1.xlsx-S3-DEGs_in_cluster_1_and_cluster_2
Caption: data in a standardized fragment format per kilobase exon model per million mapped reads. **Supplementary Table S1**  Click here for additional data file
Genes (580): A2M, ABCA1, ACKR1, ACTL8, ADAM12, ADAM8, ADAMTS12, ADAMTS2, ADAMTS9, ADGRF5, ADGRG6, ADGRL2, ADGRL4, ADRA2A, AIF1, AKAP12, AKT3, ALDH1A1, ALDH1L1, ALOX5, ALOX5AP, ALPL, AMH, AMOTL1, ANGPTL2, ANGPTL4, ANKRD12, ANO1, ANO9, ANOS1, ANTXR1, ANXA1, APBB1IP, APLNR, APOL1, APOL4, AQP9, ARHGAP25, ARHGAP30, ARHGAP31, ARHGEF6, ARL4C, ASCL2, ASIC1, ASPN, ATP8B2, B3GALT5, B3GNT6, BARX2, BASP1, BCAS1, BCAT1, BCL2A1, BHLHE41, BICC1, BIRC3, BMP2, C16orf54, C1S, C3, C3AR1, C4BPB, C5AR1, CALB1, CALCRL, CALD1, CARD6, CAV1, CAV2, CCDC68, CCDC80, CCL13, CCL18, CCL19, CCL2, CCL26, CCL3, CCL3L1, CCL4, CCL4L2, CCL8, CCN3, CCN4, CCR1, CCR5, CCR7, CD109, CD163, CD209, CD27, CD274, CD36, CD37, CD4, CD48, CD53, CD55, CD69, CD79A, CD79B, CD84, CD86, CD93, CDH11, CDK14, CEL, CEP170, CFH, CFI, CGREF1, CHST11, CHST15, CIDEC, CLC, CLDN18, CLEC2B, CLEC4A, CLEC7A, CLIC2, CLIC6, CLMP, CMKLR1, COL10A1, COL11A1, COL12A1, COL14A1, COL15A1, COL16A1, COL1A1, COL1A2, COL3A1, COL5A1, COL5A2, COL5A3, COL6A1, COL6A3, COL8A1, COL8A2, COLEC12, COMTD1, CPA3, CPEB4, CPNE7, CR2, CRACD, CRISPLD2, CSF1R, CSF2RB, CSF3R, CTHRC1, CTLA4, CTSE, CTSK, CXCL10, CXCL12, CXCL13, CXCL5, CXCL6, CXCL8, CXCL9, CXCR4, CYBB, CYBRD1, CYP1B1, CYP2W1, CYRIA, CYTH4, CYTIP, DACT1, DAPK1, DAPP1, DCN, DDR2, DLC1, DMBT1, DOCK2, DOCK8, DPYD, DPYSL3, DSE, DSG3, DST, DYSF, EDIL3, EDNRA, EFEMP1, EGR2, ENPP2, ENTPD7, EPB41L3, EPHA4, EPHB6, ERICH5, ERO1B, ETS1, EVC, EVI2A, EVI2B, EYA2, F13A1, F3, FAM78A, FAP, FBN1, FBXL7, FCER1G, FCGBP, FCGR2A, FCGR3A, FCGR3B, FCMR, FDCSP, FER1L6, FERMT2, FERMT3, FFAR2, FGFR1, FGL2, FGR, FILIP1L, FLI1, FLVCR2, FN1, FNDC1, FOLR2, FPR1, FPR3, FRMD6, FYB1, FZD10, GABRP, GAL, GAS1, GBP1, GBP4, GBP5, GCNT3, GFPT2, GIMAP4, GIMAP6, GIMAP7, GIMAP8, GJA1, GJA5, GLT8D2, GNB4, GNG2, GNG4, GPC6, GPNMB, GPR143, GPR15, GPR176, GPR183, GPR34, GPR68, GPX8, GRB7, GREM1, GSTA1, GUCY1A1, GZMA, H1-2, H2AC13, H2BC4, H3C7, HAVCR1, HAVCR2, HBB, HCAR2, HCK, HCLS1, HEG1, HEPACAM2, HIF1A, HK3, HOXB2, HSD11B1, HSF4, IDO1, IFIT2, IGFBP5, IGLL5, IGSF6, IKZF1, IL10RA, IL1A, IL1B, IL1R1, IL1RN, IL2RA, IL2RB, IL36R, IL7R, INHBA, IRF4, ITGA4, ITGA5, ITGAL, ITGAM, ITGAV, ITGAX, ITGB2, ITLN1, ITM2A, ITPR1, JAK2, JAML, JCAD, JCHAIN, KCNE4, KCTD12, KIF12, KIF26B, KIT, KLHL35, KLK11, KRT14, KRT16, KRT17, KRT5, KRT6A, L1TD1, LAIR1, LAMA2, LAMA3, LAMA4, LAPTM5, LCK, LCN12, LCP1, LCP2, LEF1, LGALS2, LILRB2, LILRB4, LMO2, LOX, LPAR1, LRRC15, LRRC25, LTBP2, LUM, LY6G6D, LY86, LY96, MACROD1, MAF, MAFB, MAP1B, MAP4K1, MAPK15, MARCO, MDFIC, MEDAG, MEF2C, METTL26, MFAP5, MILR1, MLXIPL, MMP1, MMP12, MMP19, MMP2, MMP9, MNDA, MOXD1, MPEG1, MRAS, MRC1, MRC2, MS4A4A, MS4A6A, MS4A7, MSR1, MSRB3, MUC1, MUC4, MXRA5, MYH10, MZB1, NCF2, NCKAP1L, NEXN, NFAM1, NIBAN1, NID2, NNMT, NPEPL1, NPW, NR3C1, NRP1, NRP2, NUAK1, NXN, NXPE2, OLFML3, OLR1, OSCAR, OSM, OSMR, P2RY13, P2RY14, P2RY8, PABPC1L, PALLD, PCSK1, PCSK5, PDCD1, PDE4B, PDE4D, PDE5A, PDGFC, PDGFD, PDGFRA, PDGFRL, PECAM1, PEG10, PGGHG, PHLDB2, PI3, PIK3CD, PILRA, PLA2G2D, PLA2G4A, PLAU, PLCL2, PLEK, PLXDC2, PLXNC1, PMP22, POSTN, POU2AF1, POU5F1B, PPP1R16B, PPP2R3B, PRDM1, PRF1, PRKAR1B, PRKAR2B, PRKCH, PRR22, PRR7, PRRX1, PTAFR, PTGDR, PTGER2, PTGS2, PTPN22, PTPRC, PTPRM, PXDN, QKI, QTRT1, RAB27B, RAB31, RAB8B, RARRES1, RASD2, RASSF2, RASSF5, RCSD1, REG4, RELL1, RGS1, RGS2, RHPN1, RNF144B, RNF208, RSAD2, RSPO3, S100A3, S100A8, S100A9, S1PR1, SAA1, SAA2, SAMD9, SAMD9L, SAMSN1, SASH3, SCG5, SCX, SDR16C5, SELL, SELP, SERPINA1, SERPINF1, SERPING1, SGCE, SGK1, SGMS2, SHF, SI, SIGLEC1, SIGLEC10, SLA, SLAMF7, SLAMF8, SLC11A1, SLC16A2, SLC2A5, SLC38A5, SLC4A4, SLC6A14, SLFN11, SLFN5, SLIT3, SMARCA1, SMCHD1, SMKR1, SNAI2, SNORC, SNPH, SNX20, SPARC, SPARCL1, SPART, SPATC1L, SPI1, SPIB, SPN, SPOCK1, SPP1, SRGN, SSPN, SSTR1, SSTR5, ST6GALNAC1, STX11, SULF1, SYNE4, SYT11, TAGAP, TCF4, TEK, TENT5C, TET2, TFF2, TGFB3, THBS1, THBS2, THEMIS2, TIMP2, TLR2, TLR4, TM4SF18, TMEM200B, TMEM273, TMEM45A, TMEM47, TMEM52, TNC, TNFAIP6, TNFSF13B, TNFSF4, TOX, TREM1, TREM2, TRIB2, TRPA1, TSHZ3, TUSC3, UBE2E2, UCN, UNC5B, VCAM1, VCAN, VNN1, VNN2, VSIG4, WAS, WIPF1, XDH, ZBTB7C, ZC3H12C, ZEB1, ZEB2, ZNF488, ZP3

Column: Table_1.xlsx-S7-Mutscore_in_high-_and_low_-risk_group
Caption: data in a standardized fragment format per kilobase exon model per million mapped reads. **Supplementary Table S1**  Click here for additional data file
Genes (985): A2M, A2ML1, ABCA1, ABCA10, ABCA12, ABCA13, ABCA2, ABCA3, ABCA4, ABCA5, ABCA7, ABCA8, ABCA9, ABCB1, ABCB11, ABCB5, ABTB3, ACACA, ACACB, ACAN, ACE, ACIN1, ACVR1B, ACVR2A, ADAMTS12, ADAMTS16, ADAMTS17, ADAMTS18, ADAMTS2, ADAMTS20, ADAMTS5, ADAMTS9, ADAMTSL1, ADAMTSL3, ADAMTSL4, ADCY1, ADCY2, ADCY5, ADCY8, ADGB, ADGRB1, ADGRB3, ADGRG4, ADGRL2, ADGRL3, ADGRV1, AFF2, AFF3, AGRN, AHNAK, AHNAK2, AK9, AKAP12, AKAP13, AKAP6, AKAP9, ALK, ALMS1, ALPK2, ALPK3, ALS2, AMER1, AMOTL1, ANK1, ANK2, ANK3, ANKHD1-EIF4EBP3, ANKRD11, ANKRD12, ANKRD26, ANKRD30A, ANKRD30B, AP2A2, AP3B1, APBA2, APC, APOB, ARAP1, ARAP2, ARFGEF1, ARHGAP20, ARHGAP21, ARHGAP22, ARHGAP31, ARHGAP35, ARHGAP5, ARHGEF17, ARHGEF26, ARID1A, ARID1B, ARID2, ASH1L, ASPM, ASTN1, ASTN2, ASXL1, ATAD5, ATG2A, ATG2B, ATM, ATP10A, ATP2B2, ATP2B3, ATP8A2, ATP8B2, ATR, ATRX, AXIN2, BAHCC1, BAZ1A, BCL9, BCL9L, BCOR, BCORL1, BIRC6, BLTP1, BMPR2, BNC2, BOC, BOD1L1, BPTF, BRAF, BRCA2, BRD10, BRINP1, BRINP3, BRWD1, BRWD3, BSN, C3, CABIN1, CACHD1, CACNA1A, CACNA1B, CACNA1C, CACNA1D, CACNA1E, CACNA1F, CACNA1G, CACNA1H, CACNA1I, CACNA1S, CACNA2D1, CADPS, CALD1, CAMTA1, CARD11, CARMIL1, CASZ1, CCDC141, CCDC39, CCDC88A, CD163, CD93, CDC42BPA, CDC42BPB, CDH10, CDH11, CDH12, CDH18, CDH2, CDH23, CDH4, CDH8, CDH9, CDK12, CDK5RAP2, CDON, CELSR1, CELSR2, CELSR3, CENPC, CENPE, CENPF, CEP162, CEP170, CEP192, CEP290, CEP295, CEP350, CFAP43, CFAP46, CFAP47, CFAP65, CFH, CHD1, CHD3, CHD4, CHD5, CHD6, CHD7, CHD8, CHD9, CHL1, CHRM2, CIC, CKAP5, CLUH, CMYA5, CNOT1, CNOT12, CNTLN, CNTN4, CNTN5, CNTN6, CNTNAP2, CNTNAP4, CNTNAP5, CNTRL, COL11A1, COL12A1, COL14A1, COL18A1, COL19A1, COL1A2, COL22A1, COL27A1, COL3A1, COL4A1, COL4A4, COL4A5, COL5A1, COL5A2, COL6A3, COL6A5, COL6A6, COL7A1, CPAMD8, CPLANE1, CPS1, CREBBP, CROCC, CSMD1, CSMD2, CSMD3, CTNNA1, CTNNA2, CTNNA3, CTNNB1, CTNND2, CTTNBP2, CUBN, CUL9, CUX2, CWF19L2, DAAM2, DAPK1, DCAF12L2, DCAF4L2, DCC, DCDC1, DCHS1, DCHS2, DCLK1, DCTN1, DDX60L, DENND2C, DENND4B, DENND5A, DHX16, DICER1, DIDO1, DIP2A, DIP2B, DIP2C, DISP1, DISP3, DLC1, DLG2, DLGAP2, DMBT1, DMD, DMXL1, DMXL2, DNAH1, DNAH10, DNAH11, DNAH12, DNAH14, DNAH17, DNAH2, DNAH3, DNAH5, DNAH6, DNAH7, DNAH8, DNAH9, DNAJC13, DNHD1, DOCK10, DOCK11, DOCK2, DOCK3, DOCK4, DOCK5, DOCK8, DOP1A, DPP6, DRC11, DSCAM, DSCAML1, DSEL, DSP, DST, DYNC1H1, DYNC2H1, DYSF, E2F7, EIF3A, ELOA2, EML5, EML6, ENAM, EP300, EP400, EPB41L3, EPG5, EPHA3, EPHA5, EPHA6, EPHB1, EPPK1, ERBB3, ERBB4, ERC2, ERICH3, ESPL1, EVC, EVC2, EYS, F8, FAM135B, FAM186A, FAM47C, FANCM, FASN, FAT1, FAT2, FAT3, FAT4, FBN1, FBN2, FBN3, FBXL7, FBXW7, FCGBP, FER1L5, FER1L6, FGD6, FHOD3, FILIP1, FLG, FLNA, FLNB, FLNC, FLT4, FMN2, FN1, FNDC1, FPGT-TNNI3K, FRAS1, FREM1, FREM2, FRMD4A, FRMPD1, FRMPD3, FRMPD4, FRY, FRYL, FSIP2, FSTL5, GABRA5, GALNT17, GCN1, GLI1, GLI3, GOLGB1, GON4L, GPR158, GPR179, GREB1, GREB1L, GRIA1, GRIA2, GRID2, GRIK2, GRIK3, GRIK4, GRIK5, GRIN2A, GRM1, GRM5, GRM6, GRM7, GRM8, GTF3C1, GUF1, HCFC1, HCN1, HCN4, HDAC9, HDLBP, HEATR5B, HECTD4, HECW1, HECW2, HELZ2, HERC1, HERC2, HIVEP2, HMCN1, HNRNPL, HRNR, HSPG2, HTT, HUWE1, HYDIN, ICE1, IGF2R, IGSF1, IGSF10, IGSF9, IGSF9B, INSRR, IPO11, IRS4, ITGA10, ITGA7, ITGAX, ITIH2, ITIH6, ITPR1, ITPR2, ITPR3, ITSN2, JCAD, JPH3, KALRN, KANSL1, KANSL1L, KATNIP, KCNA4, KCNA5, KCNB1, KCNB2, KCNH1, KCNH7, KCNQ3, KCNQ5, KDM2B, KDM3B, KDM6B, KDR, KIAA0825, KIAA1217, KIAA1549, KIAA1755, KIF13A, KIF1A, KIF21A, KIF26A, KIF26B, KIRREL3, KLHL4, KMT2A, KMT2B, KMT2C, KMT2D, KMT2E, KNL1, KNTC1, KRAS, KSR2, LAMA1, LAMA2, LAMA3, LAMA4, LAMA5, LAMC3, LARP4B, LCT, LIFR, LOXHD1, LPA, LRFN2, LRFN5, LRP1, LRP1B, LRP2, LRRC7, LRRIQ1, LRRK1, LRRK2, LRTM3, LTBP2, LTBP4, LYST, MACF1, MAGEC1, MAGI1, MAGI2, MAP1A, MAP1B, MAP2, MAP2K4, MAP3K21, MAP3K4, MAP7D1, MARF1, MAST4, MBD5, MBD6, MDGA1, MDGA2, MDN1, MECOM, MED12, MED12L, MED13, MEGF8, MGA, MGAM, MIA3, MIDEAS, MINAR1, MKI67, MLH3, MON2, MPDZ, MRTFA, MSH6, MTCL1, MTCL3, MTOR, MTUS2, MUC16, MUC17, MUC4, MUC5B, MUC6, MVK, MXRA5, MYCBP2, MYH1, MYH11, MYH13, MYH14, MYH2, MYH3, MYH6, MYH7, MYH7B, MYH8, MYH9, MYLK, MYO10, MYO15A, MYO16, MYO18A, MYO18B, MYO1F, MYO3A, MYO5A, MYO7A, MYO7B, MYO9A, MYOF, MYT1L, NAA15, NALCN, NAV2, NAV3, NBAS, NBEA, NBEAL1, NBEAL2, NCAM1, NCKAP5, NCOR1, NCOR2, NEB, NES, NEXMIF, NF1, NFASC, NID1, NID2, NINL, NIPBL, NLRC5, NLRP4, NLRP5, NLRP7, NLRP9, NOL6, NOS1, NOS3, NOTCH2, NOTCH3, NPAP1, NPAT, NPHS1, NRAP, NRG1, NRK, NRXN1, NRXN2, NRXN3, NSD1, NUMA1, NUP205, NUP210, NUP98, NWD2, NYAP2, NYNRIN, OBSCN, OCA2, ODAD2, OPLAH, OR6K2, OSMR, OTOF, OTOGL, PAPPA, PAPPA2, PARP14, PBRM1, PCDH10, PCDH11X, PCDH12, PCDH15, PCDH17, PCDH18, PCDH19, PCDH20, PCDH7, PCDH9, PCDHA1, PCDHA11, PCDHA12, PCDHA13, PCDHA2, PCDHA3, PCDHA4, PCDHA6, PCDHA7, PCDHA8, PCDHA9, PCDHB1, PCDHB2, PCDHB3, PCDHB6, PCDHB7, PCDHB8, PCDHGA2, PCDHGA5, PCDHGA6, PCDHGA7, PCDHGA8, PCDHGB3, PCF11, PCLO, PCNT, PCNX1, PCNX2, PDGFRA, PDS5B, PDZD2, PEG3, PHF20L1, PHRF1, PIEZO1, PIK3C2G, PIK3CA, PIK3CG, PIK3R1, PIKFYVE, PITPNM3, PKD1, PKD1L1, PKD1L2, PKDREJ, PKHD1, PKHD1L1, PLCE1, PLCG2, PLEC, PLEKHA5, PLEKHA6, PLXNA1, PLXNA2, PLXNA3, PLXNA4, PLXNB1, PLXNB2, PLXNB3, PLXND1, POLD1, POLE, POLQ, POLRMT, POSTN, POTEE, PPFIA2, PPL, PPP1R26, PPP1R3A, PRDM10, PRDM2, PRDM9, PREX1, PREX2, PRKD1, PRKDC, PRPF8, PRR12, PRRC2C, PRUNE2, PSME4, PTCH1, PTEN, PTPN13, PTPN14, PTPRC, PTPRD, PTPRK, PTPRM, PTPRQ, PTPRS, PTPRT, PTPRU, PTPRZ1, PXDN, PXDNL, RAD51AP2, RAI1, RALGAPA1, RANBP2, RASGRF1, RELN, RERE, RET, REV3L, RGS12, RGS22, RIF1, RIMBP2, RIMS1, RIMS2, RNF17, RNF213, RNF43, RNF6, ROBO1, ROBO2, ROBO3, ROCK1, ROS1, RP1, RP1L1, RPGRIP1L, RTL1, RYR1, RYR2, RYR3, SACS, SAGE1, SALL1, SALL4, SAMD9, SAMD9L, SBF1, SCAF4, SCN11A, SCN1A, SCN2A, SCN3A, SCN4A, SCN5A, SCN7A, SCN8A, SCN9A, SDK1, SDK2, SEC16A, SEL1L3, SETBP1, SETD1A, SETD1B, SETD2, SETX, SFMBT2, SGSM1, SHANK1, SHANK2, SHPRH, SIPA1L1, SLC3A2, SLIT1, SLIT2, SLIT3, SLITRK1, SLX4, SMAD4, SMARCA2, SMARCA4, SMC2, SMCHD1, SMTN, SNX13, SORCS1, SORL1, SOX9, SPAG17, SPATA31D1, SPECC1, SPEF2, SPEG, SPEN, SPG11, SPHKAP, SPTA1, SPTB, SPTBN1, SPTBN2, SPTBN5, SRCAP, SRGAP1, SRRM2, SRRM4, SSC5D, STAB1, STAB2, STAG1, STOX2, SUPT16H, SV2C, SVEP1, SVIL, SYCP2, SYNE1, SYNE2, SZT2, TACC2, TAF1L, TANC2, TAS1R2, TCERG1, TCF20, TCF7L2, TCHH, TECTA, TENM1, TENM2, TENM3, TENM4, TEP1, TET1, TET3, TEX15, TG, THBS2, THSD7A, THSD7B, TIAM1, TIAM2, TLE4, TLL1, TLN1, TMEM131L, TMEM132B, TMEM132D, TMEM94, TMPRSS15, TNC, TNN, TNR, TNRC18, TNRC6B, TNS1, TNXB, TOGARAM1, TOGARAM2, TOP2B, TP53, TPO, TPR, TPTE, TRANK1, TRHDE, TRIM71, TRIO, TRIOBP, TRIP12, TRPA1, TRPC3, TRPC4, TRPM2, TRPM3, TRPM6, TRPS1, TRRAP, TSHZ2, TSHZ3, TTC28, TTK, TTN, TUBA3C, TULP4, TUT4, UBA6, UBR3, UBR4, UBR5, UGGT2, UNC13A, UNC13C, UNC79, UNC80, USF3, USH2A, USP24, USP26, USP28, USP29, USP34, USP7, USP9X, UTP20, UTRN, VCAN, VIRMA, VPS13A, VPS13B, VPS13C, VPS13D, VWA8, VWDE, VWF, WDFY3, WDFY4, WDR17, WDR87, WNK2, WWC3, WWP1, XIRP1, XIRP2, XRN1, XYLT2, YLPM1, YTHDC2, ZAN, ZBTB20, ZC3H13, ZC3H18, ZDBF2, ZEB2, ZFHX3, ZFHX4, ZFP36L2, ZFYVE26, ZMYM6, ZMYND8, ZNF106, ZNF292, ZNF318, ZNF407, ZNF423, ZNF462, ZNF469, ZNF518A, ZNF521, ZNF536, ZNF540, ZNF646, ZNF804A, ZNF804B, ZNF814, ZNF831, ZNF835, ZNF98, ZNFX1, ZZEF1
